Paper: PMC2736317
Gene lists read by software from the paper's tables and supplementary files (Rummagene). Names were converted to human gene symbols, whatever the organism studied; row order is not kept.

Column: v1.xml-Table_1-Gene_Title
Genes (34): IRF1, NAMPT, INHBA, IL10, SLC7A5, OAS2, TNFSF10, PSME2, PTX3, AK3, IRF7, CCL5, IL1RN, PSMB9, CCL18, BIRC3, TNF, CCL23, XAF1, BCL2A1, FAS, GADD45A, IL7R, IL15, IL2RG, CXCL11, IL12B, CXCL10, PFKFB3, CCL20, IL6, CCR7, IDO1, IL15RA
